Paper: PMC4973115
Source: Rummagene, which extracts columns of genes from supplementary tables. Genes are given as human symbols even where the study used another organism, and not in the table's order.

Column: 40662_2016_Article_51.nxml--Biomarker
Caption: patient epithelia. Compared to controls, the patient epithelium overexpressed gelsolin (GSN), alpha enolase (ENOA), S**1**  Summarized list of biomarkers in keratoconusLOXCOLIA1COLIVA1MMP9TNFαIL-6SMAD6SMAD7ADH1BGSNENOAS100A4KRT3
Genes (9): ADH1B LOX KRT3 GSN MMP9 SMAD6 S100A4 IL6 SMAD7
